Paper: PMC3558384
Gene lists read by software from the paper's tables and supplementary files (Rummagene). Names were converted to human gene symbols, whatever the organism studied; row order is not kept.

Column: 1472-6882-13-19.pdf-1-Gene
Genes (8): GAPDH IL1B IL6 MMP1 MMP13 MMP3 NDUFAB1 PTGS2
